Paper: PMC7575711
Source: Rummagene, which extracts columns of genes from supplementary tables. Genes are given as human symbols even where the study used another organism, and not in the table's order.

Column: fonc-10-575037.nxml--Molecules_drugs
Caption: and restore the sensitivity of cancer cells to chemical drugs (82–87). As shown in **Table 4**  Drug resistance and metabolismLSD1CCL20JAKPTPNANT2IDO1HIF1PLA2
Genes (5): CCL20 HIF1A IDO1 KDM1A SLC25A5
